Paper: PMC7006136
Source: Rummagene, which extracts columns of genes from supplementary tables. Genes are given as human symbols even where the study used another organism, and not in the table's order.

Column: 12964_2019_494_MOESM3_ESM.xlsx-Samples_View_Report_for_Control-Unnamed_1
Caption: The protein content of EVs from T98G cells harvested at **2**  Additional file 2. Supplemental Table of Mass Spectrometry Results
Genes (1250): A2M, AARS1, ABCC1, ABCC3, ABCC4, ABCE1, ABCF1, ABCF3, ABHD12, ACACA, ACADM, ACADVL, ACAT1, ACAT2, ACBD3, ACLY, ACO1, ACOT7, ACSL1, ACSL3, ACSL4, ACTC1, ACTG1, ACTL6B, ACTN1, ACTN4, ACTR1A, ACTR2, ACTR3, ADAM10, ADAM9, ADAR, ADD1, ADGRG2, ADH5, ADK, ADRM1, AGRN, AHCY, AHCYL2, AHNAK, AHSG, AIMP2, AK2, AKR1A1, AKR1B1, AKR1B10, AKR1C1, AKR1C2, AKR1C3, AKR7A2, ALB, ALCAM, ALDH18A1, ALDH2, ALDH3A1, ALDH3A2, ALDH9A1, ALDOA, ALKBH5, ANO6, ANTXR1, ANXA1, ANXA11, ANXA2, ANXA4, ANXA5, ANXA6, ANXA7, AP1B1, AP2A2, AP2B1, AP2M1, AP3B1, AP3D1, APEH, APMAP, APOBEC3C, APOBEC3F, APOBEC3G, APRT, ARCN1, ARF3, ARF4, ARF6, ARFRP1, ARHGAP1, ARHGDIA, ARHGEF2, ARL6IP5, ARL8B, ARMC9, ARPC1B, ARPC3, ARPC4-TTLL3, ART4, ASMTL, ASNS, ASPH, ATE1, ATG9A, ATIC, ATL2, ATL3, ATP1A1, ATP1B3, ATP2A2, ATP2B1, ATP2B4, ATP6V0D1, ATP6V1A, ATP6V1B2, ATP6V1E1, B2M, B3GAT3, B4GALT1, BAG2, BAG6, BANF1, BASP1, BAZ1B, BCAP31, BLVRA, BLVRB, BPNT2, BRIX1, BSG, BTN3A2, BUB3, BUD31, BYSL, C1QBP, C1QTNF2, C3, CA12, CAB39, CACYBP, CAD, CALD1, CALM2, CALR, CAMK2D, CAND1, CANX, CAP1, CAP2, CAPN1, CAPN2, CAPNS1, CAPZA1, CAPZB, CAV1, CAVIN1, CBR1, CBX3, CCAR1, CCAR2, CCT2, CCT3, CCT4, CCT5, CCT6A, CCT7, CCT8, CD109, CD151, CD276, CD44, CD47, CD59, CD63, CD81, CD82, CD9, CD99, CDC42, CDH13, CDH6, CEBPZ, CFL1, CHD4, CHERP, CHLSN, CHMP6, CHP1, CISD2, CKAP4, CLASP1, CLDND1, CLIC1, CLIC4, CLINT1, CLTA, CLTB, CLTC, CLU, CLUH, CMAS, CMBL, CMPK1, CNDP2, CNOT7, CNP, COASY, COG1, COG2, COG3, COG4, COG5, COL12A1, COL18A1, COL6A1, COL6A2, COL6A3, COLEC12, COLGALT1, COMMD10, COMT, COPA, COPB1, COPB2, COPE, COPG1, COPS3, COPZ1, CORO1C, COTL1, CP, CPD, CPNE1, CPNE3, CPSF6, CRAT, CRMP1, CRTAP, CS, CSE1L, CSNK1A1, CSNK2A1, CSNK2A2, CTNNA1, CTNNB1, CTNNBL1, CTNND1, CTPS1, CTSD, CTTN, CUL3, CUL4B, CXCL12, CYB561A3, CYB5B, CYB5R3, CYCS, CYFIP1, CYP2S1, CYP4F2, CYRIB, DARS1, DBN1, DBNL, DCXR, DDB1, DDOST, DDT, DDX17, DDX18, DDX21, DDX23, DDX27, DDX39B, DDX3X, DDX46, DDX5, DDX50, DDX56, DDX6, DECR1, DEK, DHX15, DHX30, DHX38, DHX9, DNAJA1, DNAJA2, DNAJB1, DNAJC13, DNAJC5, DNASE1L1, DNM1L, DNM2, DNMT1, DOCK7, DPYSL2, DPYSL3, DSTN, DYNC1H1, DYNC1I2, DYNC1LI2, DYNLL1, EARS2, ECH1, ECPAS, EDIL3, EEF1A1, EEF1B2, EEF1D, EEF1G, EEF2, EFNB1, EFTUD2, EGFR, EHD1, EHD2, EHD4, EIF2AK2, EIF2B4, EIF2B5, EIF2S1, EIF2S2, EIF2S3, EIF3A, EIF3B, EIF3CL, EIF3D, EIF3E, EIF3F, EIF3I, EIF3L, EIF3M, EIF4A1, EIF4A3, EIF4E, EIF4G1, EIF4G2, EIF5A, ELAVL1, ENG, ENO1, EPB41L2, EPB41L4B, EPHA4, EPHB2, EPHX1, EPRS1, ERBIN, ERGIC1, ERP29, ERP44, ESD, ESYT1, ESYT2, ETFA, ETFB, EWSR1, EXOC6B, EXOSC3, F2, FAH, FAM120A, FAM234A, FAM3C, FARP1, FARSA, FARSB, FASN, FASTKD4, FAU, FBL, FBXL18, FBXO38, FCGRT, FHL1, FKBP10, FKBP1A, FKBP2, FKBP4, FLAD1, FLII, FLNA, FLNB, FLOT1, FLOT2, FMNL2, FN1, FSCN1, FTH1, FTL, FXR1, FZD7, G6PD, GAK, GALK1, GALNT1, GALNT2, GANAB, GAPDH, GAR1, GART, GCLC, GCLM, GCN1, GDF15, GDI1, GDI2, GET3, GFPT1, GGT5, GLG1, GLOD4, GLT8D1, GLTP, GMDS, GMPPA, GNA11, GNA13, GNAI1, GNAI2, GNAI3, GNAO1, GNAQ, GNAS, GNB1, GNB2, GNB4, GNG12, GNL1, GOLGA7, GOLIM4, GOLM2, GOLT1B, GORASP2, GOT2, GPC1, GPC4, GPI, GPR107, GPX1, GPX4, GSDMD, GSDME, GSN, GSPT1, GSR, GSTM2, GSTM3, GSTO1, GSTP1, GTF2I, GYS1, H1-10, H1-3, H1-4, H1-5, H2AX, H2AZ2, H2BC18, H3C15, H4C1, HADHB, HBA1, HBD, HDAC2, HDLBP, HEATR1, HEATR3, HEBP1, HECTD3, HHIPL2, HIBADH, HLA-A, HLA-B, HM13, HMGB1, HMGCL, HNRNPA1, HNRNPA2B1, HNRNPA3, HNRNPAB, HNRNPC, HNRNPD, HNRNPF, HNRNPH1, HNRNPH2, HNRNPH3, HNRNPK, HNRNPL, HNRNPM, HNRNPR, HNRNPU, HNRNPUL1, HNRNPUL2, HP1BP3, HPCAL1, HPRT1, HS2ST1, HSD17B10, HSP90AA1, HSP90AB1, HSP90B1, HSPA1A, HSPA4, HSPA5, HSPA8, HSPA9, HSPB1, HSPD1, HSPG2, HSPH1, HTRA1, HYOU1, IARS1, IDE, IDH1, IDH2, IDH3A, IFI16, IGF2BP3, IGF2R, IGFBP5, IGSF3, IGSF8, ILF2, ILF3, ILK, IMP3, IMPDH2, INTS3, INTS5, IPO4, IPO5, IPO7, IPO9, IQGAP1, IQGAP2, ISOC1, IST1, ITGA11, ITGA2, ITGA3, ITGA4, ITGA5, ITGA6, ITGA8, ITGAV, ITGB1, ITGB5, KARS1, KBTBD3, KCTD12, KDELR2, KHSRP, KIAA0319L, KIAA2013, KIF5B, KMT2A, KPNA2, KPNA3, KPNB1, KRR1, KRT1, KRT10, KRT14, KRT2, KRT5, KRT9, KTN1, KYNU, LAMA4, LAMC1, LAMP2, LAMTOR3, LANCL1, LARS1, LDHA, LDHB, LGALS1, LGALS3BP, LMAN1, LMAN2, LMNA, LMNB1, LNPEP, LONP1, LRP1, LRPPRC, LRRC47, LRRC59, LRRC8A, LSS, LTN1, M6PR, MACROH2A1, MAN1B1, MAN2A1, MAP7D1, MAPK1, MAPKAP1, MARCKS, MARVELD1, MAT2A, MATR3, MCM3, MCM5, MCM6, MCM7, MDH1, MDH2, MDK, MEAK7, MED14, MFGE8, MGAT4B, MGST1, MIF, MMP14, MMP2, MMS19, MOGS, MOV10, MPDU1, MPG, MPST, MPZL1, MRC2, MRI1, MRPL19, MRPL47, MSH6, MSN, MTA2, MTDH, MTHFD1, MTOR, MVK, MVP, MYADM, MYBBP1A, MYG1, MYH9, MYL12A, MYL6, MYO10, MYO1C, MYO3A, MYO6, MYO9B, MYOF, NAA15, NACA, NAGK, NAMPT, NAP1L1, NAP1L4, NAPA, NAPG, NARS1, NCBP1, NCDN, NCKAP1, NCSTN, NDRG1, NECTIN2, NEDD4, NELFA, NELFCD, NEO1, NIBAN1, NIBAN2, NME2, NMNAT1, NMT2, NNMT, NOB1, NONO, NOP2, NOP56, NOP58, NOTCH2, NPC1, NPEPPS, NPM1, NPM3, NPR2, NPTN, NQO1, NRAS, NRP1, NSDHL, NSF, NSUN2, NT5C2, NUCLEOLIN, NUDT21, NXN, OAT, OGA, OGDH, OLA1, OSBPL9, OSTC, OTUB1, OXSR1, P3H1, P4HB, PA2G4, PABPC1, PACSIN3, PAFAH1B3, PAICS, PAPSS2, PARK7, PARP1, PARP4, PARVA, PBXIP1, PCBP1, PCBP2, PCK2, PCLO, PCNA, PDCD6, PDCD6IP, PDE5A, PDGFD, PDGFRB, PDHB, PDIA3, PDIA4, PDIA6, PDS5B, PDXDC1, PEDS1, PELP1, PEPD, PFKL, PFKM, PFKP, PFN1, PFN2, PGAM1, PGD, PGK1, PGLS, PGM1, PGRMC1, PGRMC2, PHGDH, PHKB, PI15, PI4KA, PIK3C2A, PIR, PKM, PLCB4, PLEC, PLOD1, PLOD2, PLP2, PLPP1, PLS3, PLSCR1, PLXNA4, PLXNB2, PNMA2, PNO1, POLR2H, POMGNT1, POR, POTEE, PPA1, PPIA, PPIB, PPIC, PPME1, PPP1CB, PPP2CB, PPP2R1A, PPP2R2A, PPP2R5C, PPP3CA, PPP4R1, PRDX1, PRDX2, PRDX5, PRDX6, PRKAA1, PRKACB, PRKAR1A, PRKCSH, PRKDC, PRMT5, PRNP, PROCR, PRPF19, PRPF4, PRPF40A, PRPF8, PRPS1, PRRC2A, PRSS23, PSAT1, PSMA2, PSMA3, PSMA4, PSMA5, PSMA6, PSMA7, PSMB1, PSMB2, PSMC1, PSMC2, PSMC3, PSMC4, PSMC5, PSMC6, PSMD1, PSMD10, PSMD11, PSMD12, PSMD13, PSMD14, PSMD2, PSMD3, PSMD4, PSMD5, PSMD6, PSMD7, PSMD8, PSME1, PSME2, PSME4, PTBP1, PTGES3, PTGFRN, PTGR1, PTK7, PTPMT1, PTPRA, PTPRG, PTPRJ, PUM3, PURA, PURB, PVR, PXDN, PYGB, QPCTL, QSOX1, QSOX2, RAB10, RAB11A, RAB13, RAB14, RAB18, RAB1B, RAB21, RAB23, RAB2A, RAB35, RAB5B, RAB5C, RAB6A, RAB7A, RAC1, RACK1, RAD50, RALA, RALY, RAN, RANBP2, RAP1A, RAP1B, RAP2A, RAP2B, RAP2C, RARS1, RASA1, RBBP7, RBM15, RBM25, RBM28, RBM39, RBMX, RCN1, RDX, RECK, REEP6, REPIN1, RETSAT, RFC4, RFTN1, RHOA, RHOC, RHOG, RIC8A, RNF213, RNH1, RNPS1, RO60, RPL10, RPL10A, RPL11, RPL12, RPL13, RPL13A, RPL14, RPL15, RPL17, RPL18, RPL18A, RPL19, RPL21, RPL22, RPL23, RPL23A, RPL24, RPL26, RPL27, RPL27A, RPL28, RPL29, RPL3, RPL30, RPL31, RPL32, RPL34, RPL35, RPL35A, RPL36, RPL37A, RPL38, RPL4, RPL5, RPL6, RPL7, RPL7A, RPL8, RPL9, RPLP0, RPLP1, RPLP2, RPN1, RPN2, RPP30, RPS10, RPS11, RPS12, RPS13, RPS14, RPS15, RPS15A, RPS16, RPS17, RPS18, RPS19, RPS2, RPS20, RPS23, RPS24, RPS25, RPS26, RPS27, RPS27A, RPS3, RPS3A, RPS4X, RPS5, RPS6, RPS6KA3, RPS7, RPS8, RPS9, RPSA, RRAS, RRAS2, RRBP1, RSL1D1, RTCA, RTCB, RTN3, RTN4, RUVBL1, RUVBL2, S100A10, S100A11, S100A6, SAP18, SAR1A, SART3, SBF1, SBNO2, SCAF4, SCAMP3, SCAMP4, SCARB2, SCFD1, SCFD2, SCRIB, SCRN1, SCYL1, SDCBP, SDF4, SDHA, SEC13, SEC22B, SEC23A, SEC23B, SEC23IP, SEC24A, SEC24B, SEC24C, SEC31A, SEC61B, SEMA3C, SERINC3, SERPINB6, SERPINC1, SERPINH1, SF1, SF3A3, SF3B1, SF3B2, SF3B3, SFPQ, SKIC2, SKIC8, SLC12A7, SLC16A1, SLC16A3, SLC1A4, SLC1A5, SLC23A2, SLC25A6, SLC29A1, SLC2A1, SLC2A10, SLC35B2, SLC3A2, SLC44A1, SLC44A2, SLC4A7, SLC5A2, SLC5A3, SLC67A1, SLC6A9, SLC7A1, SLC7A11, SLC7A5, SLIT2, SMAD2, SMARCC1, SMCHD1, SNAP23, SND1, SNRNP200, SNRNP70, SNRPD1, SNRPD2, SNRPD3, SNRPE, SNTB2, SNU13, SNX18, SNX3, SNX8, SOD1, SORD, SPARC, SPNS1, SRC, SRI, SRP14, SRP68, SRP72, SRPK1, SRPK2, SRRT, SRSF1, SRSF10, SRSF2, SRSF3, SRSF6, SRSF7, SRSF9, SSB, SSBP1, ST13, ST3GAL1, STAT1, STAU1, STIP1, STK24, STOM, STRAP, STT3A, STUB1, STX16, STX4, STXBP3, SUB1, SUCLG2, SULT1A1, SURF4, SUSD2, SWAP70, SYNCRIP, SYNGR2, SYPL1, TAGLN2, TALDO1, TARS1, TBC1D10A, TBCD, TBCE, TBL3, TBXAS1, TCP1, TECR, TEX10, TF, TFRC, TGFBI, TGOLN2, THBS1, THEM6, THOC1, THOC2, THOC6, THY1, TIMP3, TK1, TKT, TLN1, TM9SF2, TM9SF3, TM9SF4, TMCO1, TMED10, TMEM109, TMEM167A, TMEM33, TMEM43, TMEM50A, TMEM50B, TMEM87A, TMEM87B, TMX3, TNFRSF11B, TNNI3, TNPO1, TNPO3, TNS3, TOE1, TOP1, TOP2A, TOP2B, TOR1AIP1, TPBG, TPI1, TPM3, TPM4, TPP2, TPST1, TPT1, TRA2B, TRIM16, TRIM25, TRIM28, TRIM32, TRIP12, TRMT112, TSN, TSPAN4, TSPAN9, TTC38, TTLL12, TTYH3, TUBA1A, TUBA1B, TUBA1C, TUBA4A, TUBB, TUBB2B, TUBB3, TUBB4B, TUBG1, TUBGCP2, TUBGCP3, TUFM, TXN, TXNDC5, TXNIP, TXNL1, TXNRD1, U2AF1, U2AF2, UACA, UAP1L1, UBA1, UBA2, UBA6, UBE2L3, UBR4, UCHL1, UGDH, UGGT2, UPF2, USP10, USP14, USP39, USP5, USP7, UXS1, VAC14, VAPA, VARS1, VAT1, VCAM1, VCL, VCP, VIM, VPS26A, VPS35, VPS45, VPS51, VTA1, VTN, WARS1, WASF3, WASHC5, WDR1, WDR11, XPO1, XPO5, XRCC5, XRCC6, YARS1, YBX1, YIF1B, YIPF3, YKT6, YTHDC1, YWHAB, YWHAE, YWHAG, YWHAH, YWHAQ, YWHAZ, ZW10
